Paper: PMC10035130
Gene lists read by software from the paper's tables and supplementary files (Rummagene). Names were converted to human gene symbols, whatever the organism studied; row order is not kept.

Column: 12885_2023_10749_MOESM5_ESM.xls-genemania-genes-Table_S3_Gene_MANIA_analysis_of_genes_interacting_with_ZBTB4
Caption: Additional file 5: Table S3. Gene MANIA analysis of genes interacting with ZBTB4
Genes (21): ARB2A CBFA2T3 DDX17 HIC1 HIPK2 MPHOSPH8 OSBPL5 PRDM5 RABGAP1 RSF1 SIN3A SIN3B ZBTB11 ZBTB17 ZBTB20 ZBTB38 ZBTB4 ZBTB7A ZNF148 ZNF420 ZNF652

Column: 12885_2023_10749_MOESM7_ESM.xls-Sheet1-Unnamed_7
Caption: Additional file 7: Table S5. KEGG enrichment analysis of the ZBTB4 and its interacting genes
Genes (5): HIPK2 OSBPL5 SIN3A ZBTB17 ZNF420
